Gene lists read by software from the paper's tables and supplementary files (Rummagene). Names were converted to human gene symbols, whatever the organism studied; row order is not kept.

Genes (6): RYR2, NKX2-5, TBX5, HPRT1, SCN5A, TNNT2
Column: mmc3.docx-0-Gene_symbol
Caption: expression was calculated using the ΔCt method. The oligonucleotide primers used are listed in **Table S7**  Table S7. List of Primers Used for the Cardiac-Lineage Phenotype of hMuStem Cells by RT-qPCR Analysis

Paper: PMC7364022
